Paper: PMC9357191 (part 20 of 28)
Source: Rummagene, which extracts columns of genes from supplementary tables. Genes are given as human symbols even where the study used another organism, and not in the table's order.

Column: cir-22-0040_supplementary_tables_s1-s7_suppst1-7.xlsx-Supplementary_Table_S3-Unnamed_136
Caption: Click here for additional data file
Genes (489): TRIP13, EIF3H, NCOA2, SASS6, STIL, PUM3, HOPX, PGRMC1, TNFSF14, ANKRD11, LSM12, CTPS1, PARP8, RABGAP1L, PLEKHA3, ZNF414, EIF4EBP2, NSG2, SYNJ1, NCOR1, SOD1, GLRX, AP4S1, PRIM1, SCRN3, CTCFL, IFI35, CD40, CCT3, MID2, IFT172, DPH5, SYMPK, TSPAN3, ATP1A2, SERBP1, DNAJB7, P4HA2, TRIM32, PRRG4, SPATA13, GEMIN2, NIBAN2, THBD, UNC5A, RSBN1, BEX1, PADI3, EDEM1, RUNDC3A, PRPF38A, MATR3, HTATSF1, MAGOHB, DEPDC1, GPR171, VAMP3, ADAMTSL2, ATP5F1E, PRR13, PLK2, VWA1, SLCO4A1, ADSS1, RASGRP1, FAM120C, AFM, RRAGD, RIOK3, ENDOD1, EEF2K, ACVR1B, PACS1, ELP5, WDR64, IFT27, VTI1B, DERL2, FANCA, KLF17, CXCR3, TESMIN, PDIA6, CTSH, HIBCH, PDSS2, CRIP1, ANKLE2, GPR50, SLC25A19, TAPBPL, NDUFB2, EVI2A, MCRS1, ARID4B, CENPW, INF2, GALNT11, CD48, CCDC34, ERRFI1, SNAPC5, GKAP1, CYB5A, NFIL3, ACSS2, SLC25A17, SLC39A6, ADAP1, FNTB, BCL2A1, RGS2, ACSL1, UBASH3A, PIP5K1C, SCAPER, ATOH7, QPRT, TPX2, TRIT1, CASP8, DHCR24, FNDC5, ZBED3, FAM117A, GPS2, TRIM28, RIMBP2, LONRF1, TAMM41, NRF1, NHERF1, ANGPTL7, IDH3B, QTMAN, RGS13, ATP5MF, PRKAB2, CREBBP, ASNSD1, ZFHX3, CDCA5, RPS6, TCEAL9, PSME2, TMEM209, MFN1, CD28, USP24, ITSN1, VWA5A, PRDM2, GPC1, EZR, SATB1, SLC22A1, TSHZ2, RNPS1, SRM, HDDC2, RAI2, TFPI2, ROBO2, TSN, CD83, FOSL1, AKIP1, NR3C1, SGK1, SERPINB9, ARL4A, GAB2, H4C4, MYLIP, USP19, ENTPD1, SIGLEC1, MAP4K5, CYSLTR1, CCL1, NAA15, ENTPD6, CLPX, CDCA7L, TIPIN, MLX, L1CAM, NCALD, BAHCC1, GET1, DNAJC21, RERE, SCAMP2, CANT1, CSPG5, SF3B6, ART3, ABHD16A, SFMBT2, CASC3, SLA, DDX28, IKBKE, MVP, RBPMS, ABCD3, NFAT5, SEMA4C, LAGE3, C1orf54, RHOB, RNF103, MMP24, GYPC, SLC25A53, TAF1A, TAMALIN, MZT2B, KIAA1143, ZNF266, HYOU1, NR4A3, ALAD, UBL4A, SAMSN1, SLC39A4, MTMR14, TMEM191C, SLC2A4RG, ARHGAP18, BEND5, TNIP1, HEG1, GAL3ST4, SPINK4, SELENBP1, TIMP3, CTH, CDC25B, GYS1, COG3, RNGTT, BBLN, RPS3, GRK6, AP1AR, PCNA, ENKD1, CARD19, CENPP, IFI30, PCBP3, CFAP90, PHLDA1, TUBB2A, GPBP1L1, ZC2HC1A, RAMAC, SLCO3A1, RBL1, CCNA2, TCN2, RRM2B, SNX11, ADGRB2, DNAJA1, MBD2, HS3ST1, SLC1A1, GAS2L3, GSS, MGST3, YIPF6, TGIF2, ZC3H14, PRKAG2, MYOM2, HABP4, NUPR1, ATAD2, CYP2S1, PRL, PLEKHA5, ARSJ, RRS1, SPG11, AZGP1, EML6, DUSP7, ADRB1, LAIR1, SOCS7, TAB2, PIM1, RFC5, CFH, SKIC8, ADGRG4, KIF11, EIF4A1, RPP40, KEAP1, YJEFN3, EDN1, REV3L, SH2D1A, CUL5, FH, ZNRD2, DAB2, F2RL3, TLR6, RINL, TCF25, GRAP, WDR59, NEMP1, OAS2, NEIL3, ZC3H15, IMPDH1, GSAP, PDE4DIP, NFKBIA, CUBN, CHRAC1, LRRTM4, SFTPD, LAT2, NDUFAF1, RPRD1A, ELK4, SOWAHC, FRAT2, SSBP4, HYAL2, AKAP10, KIT, SLC5A3, LANCL1, OTULIN, METTL8, ENY2, MMP20, MASTL, IRF7, TMEM42, CD3E, AGTRAP, CHPT1, TRIB1, PTPRC, BOLA1, PSMC3, IFI27L2, CHIC2, HEXA, SIRPA, TRAF5, WWP1, COL1A1, PSME3IP1, ENPP2, ATP5IF1, GLYCTK, MYL6, CUX1, GNA13, FCRLA, CHML, PMP22, TMEM167B, ZRANB2, ANAPC4, EPHX2, UTP18, CABP7, BRWD3, CST7, RGS10, RHOA, PPTC7, RPL7, PCDH18, PTGS1, UBXN1, GRAMD2B, VPS37A, NEK9, ACTL6A, SLC16A8, CCDC93, GTF3A, SLFN12, IFIT3, PTPN22, LGALS4, H4C1, TLR2, YPEL5, EHD4, HECW2, NEDD4L, MAF1, GABBR1, COX16, PBK, WLS, CCDC47, RAI1, CDC42EP3, USP28, ALDH18A1, DNAJB6, EHD2, FXYD5, CEBPE, ITGA6, STAMBP, QDPR, EFR3A, GALT, OR4C3, RPL37A, MIOS, ADORA2A, AHCYL1, CAPN3, PSMA6, DCAF11, MRC2, SCML4, TRABD2A, TNFAIP3, SHCBP1, NR4A2, AHRR, SYT7, AFP, ELANE, HIP1, USP15, AK3, LCLAT1, HPDL, IRS2, PCCB, TXLNG, CDC34, CENPK, SLC16A7, ECI2, FBXO40, HDGF, EEA1, BPIFA2, ASAP2, CDK1, GABRG3, TIMM10B, AP1G1, GTSF1L, DENR, SLC39A10, WDR1, TBP, CALR, TG, PITPNM3, IL12RB1, IL6ST, HCLS1, WNT5A, ECHDC1, ZNF32, RFC1, SCAI, MTF2, FHDC1, ETV3, MT2A, RFTN2, ATXN1, PRXL2B, PHLPP1, SLC7A6, MRTFA, TATDN1, P4HTM

Column: cir-22-0040_supplementary_tables_s1-s7_suppst1-7.xlsx-Supplementary_Table_S3-Unnamed_137
Caption: Click here for additional data file
Genes (487): TSC22D1, CYP2J2, GNAO1, KLF2, CPM, DHX37, RILPL2, TPCN1, CPA3, MRPL52, IDO2, KIF21B, RSL1D1, GALNT4, PPM1L, NEDD4L, ZSWIM1, C2CD5, CHSY1, EIF5A, EEF1G, INPP4A, CHTF8, ZWILCH, CD200, CD9, ZBTB32, COX7A2L, GCNT2, TRIM32, MERTK, TNIK, FAM120A, CDC6, ARRDC3, RNF138, CCT5, SCIN, PPP1R12A, SLC5A1, GRIP1, LYAR, DPP7, EOMES, TMEM54, S100P, ARL4C, MMP12, TGIF1, UNC5C, GIMAP6, ACOT8, PPAN, NELL2, NXT1, RBP2, NAT14, IRS1, NANS, SOCS2, RPL7, METTL27, HAGH, RNF214, PAF1, SCN10A, RASSF3, DLGAP5, MTX2, CKAP4, EDARADD, ZSWIM7, ZBTB20, DBT, TNFRSF10D, GPANK1, HMGN3, PLK3, EEFSEC, RRAGC, ACP6, RRBP1, HEXA, TCP11, NPM1, HSH2D, RNF167, PTGES, CIMIP2C, CLEC4A, SIDT1, AKAP9, PRADC1, ZMYND11, YWHAQ, NR1D2, JAM2, HAVCR2, THOC2, FASN, NRP1, IMMT, ZW10, IL2, HLA-E, SPAG9, PFN1, ILK, H4C1, PGA3, EEA1, HSPA1B, EGR2, MTUS1, EOGT, LIG1, DUSP2, SATB1, TARS3, GZMB, CD226, MIPOL1, CHKA, ZNF558, DSCAM, SYNJ1, BCL11B, MYH4, PHF3, GCA, FAIM, LYST, XPC, MTMR7, PALM, TENM1, DHRS9, SEC16A, ADAM8, SLC8A2, MAPKAPK2, MSH3, EXT1, SYNRG, CCDC28B, UST, GSR, PLEKHA2, ACAA1, RFC4, TMEM163, FKRP, NRN1, SHD, TMPRSS12, ZC3H7A, MFGE8, VRK1, APH1B, GAB3, HERPUD1, APOBEC3F, TSPAN13, ENO1, TLR3, CTH, EGLN3, PRPSAP1, TRIM14, CDK1, C8orf33, REXO4, ATP6V1A, SRFBP1, NAPSA, SYCE2, ANXA1, ANXA2, SMURF2, SPOCK3, SLC35E4, GPN2, FBXL12, NAP1L1, FUCA1, ZNF572, FAM20C, S1PR1, DENND6B, TCF7, NFE2, IL10RA, RBM42, TPK1, EXO1, KLHDC2, PTPN1, LONP1, PHOX2A, SIAH2, CASP1, MYL6B, CDC37, CLK3, ATP6V1B2, ZKSCAN5, LEMD3, DBF4, ACTL6B, MRPL20, FOXF2, GPR84, AP1S2, PDXP, HLX, CXCL3, VNN1, CRISPLD2, LCP2, HS3ST3B1, SAMSN1, DNAJB2, RAB5C, CD302, AOPEP, S100A9, IFIT1B, EXTL3, ATF6, SNRPA, NSMCE2, ZBED3, EPOR, SOCS1, MTFR2, EIF3E, CEBPA, CD79B, DDX19A, SRXN1, LDAH, CEPT1, DDT, SEMA4A, DNAJA2, BHLHE40, SPOCK2, HDGFL2, MYL12B, LRP8, EVI2A, LRRC56, WDR7, SERAC1, MLXIP, BGN, UEVLD, NDC1, GSPT2, BTK, ADGRG3, MOS, SLC30A6, TMEM108, SLC25A40, TRAM1, SMC4, PCNT, SPDL1, RIOX1, KHSRP, DLGAP4, SFXN2, NSD1, POLN, GYG1, STUM, TOP1, TULP4, SLC13A3, CLDN10, SKAP2, DCUN1D5, CRYGB, GPHN, ANKMY2, EPS8, GPR62, PBK, KCNG4, HMOX1, RCN2, NUP93, FOXA1, CC2D1B, PCMT1, TMEM106A, ABCD3, AGPAT5, CST11, HAUS7, HDAC2, CD163, BRAF, PRDM1, CCT4, CCDC28A, TSEN2, MYO7A, BCL2L1, AGPAT4, STK24, GLB1, RPL14, UTP3, LRRC2, TEAD4, PFKP, GBA1, CREBRF, SGO2, PPDPF, UTP20, GNGT2, GPA33, SESN1, YAF2, ZNF423, DGKD, SMC2, AGTRAP, RRM2, KPNA2, ATIC, CDCP1, CD8A, AHNAK, DESI2, RCSD1, ABCG1, DACT3, GLIPR2, SHQ1, CARNS1, NSD3, MAT2A, RNASE6, ZNRF1, PPP2R5C, NRM, RTEL1, ECH1, LCLAT1, FRY, RANBP10, C19orf44, ATF3, PMVK, CHEK1, SLC4A7, WEE1, TMPRSS15, AP3M2, UNC119B, PRKAR2A, BIN1, RPL12, SNX10, IFT80, HMGCR, ABHD14A, PPIC, IFNGR2, SLC7A9, STX7, KCTD12, RMDN1, TNFAIP6, CNN1, HAUS4, METRN, H3-5, RFX2, PRC1, CIB2, IRF2, NRXN3, RCBTB2, SPOP, LMX1B, FAAH, LRBA, CCDC138, KPNA5, DNMT3A, GFOD2, SOX11, ME1, TSPAN5, AQP9, SLTM, MTM1, MAP1S, CCRL2, MRPS28, PRDX4, SPRR2A, FCGRT, NCKIPSD, EED, FDPS, NFATC3, UCN2, LINGO3, IRF7, HLF, MYOM2, HDAC1, ATP1A1, BCL2, RNF149, RPUSD3, B3GNT6, TNFRSF1A, RPL19, SETDB2, CTLA4, TCEA1, EIF5A2, SP1, GPR137B, SMARCD2, SPART, TBC1D14, CD79A, ZNF24, EIF2AK2, ELOVL7, ARHGAP9, GABBR1, SCML4, UNC119, MMACHC, PARP9, USHBP1, HMGB2, WRNIP1, MOGS, KDM1B, FKBP2, INTS7, PLAAT4, TDRD12, MYADM, RAB37, CXXC5, BCL2L2, DHRS1, TST, CEACAM21, RPL31, CPSF4, PGLYRP1, ST8SIA6, RIF1, MIS18A, GPR68, SLC26A11, FKBP7, SLC14A1, CACNA1G, SH3BGRL3, PDE7B, NUDT4, ASF1A, AP2A2, PRKCB, GIT1, RETREG2, NBEAL1, PRPSAP2, CSE1L, CDKN3, HSPA6, RPS7, NCALD, HAUS5

Column: cir-22-0040_supplementary_tables_s1-s7_suppst1-7.xlsx-Supplementary_Table_S3-Unnamed_138
Caption: Click here for additional data file
Genes (485): RASGRP3, NPIPB15, HSBP1L1, CDC14A, RRM1, CST3, ZYX, NFKBIA, CCR3, SLFN5, MAP7, KLK4, FBXL8, KTI12, HMBS, CFAP299, TNFAIP8, P4HTM, SLC37A1, IL10RA, EFHD2, GLIPR2, BAG2, PSMB9, PMAIP1, TNFRSF25, CCDC6, MBD4, ACCS, CDC42SE2, MKNK1, HRH4, SMPD1, ENTPD7, RBBP8, TSEN2, INPP5A, NTS, PLEKHG2, POMGNT2, CISH, ST3GAL5, APBB1, SYF2, MMP24, ADGRL2, BCS1L, TXLNB, MLKL, MEIS3, NCF2, NAA15, IRAG2, DENND1C, PECAM1, ACADM, SLC12A8, UCKL1, SGK3, RBM45, SOCS5, MACIR, ASF1A, FAS, AKAP9, RAD51D, ZBTB32, MYO1F, STXBP1, EIF2AK3, TTC32, SIK1, ADAM10, CIBAR1, RELB, TK1, DES, SLC17A5, CMIP, SQOR, C2CD3, ALDOA, IFITM10, CIZ1, MITD1, PSMD11, AAGAB, REL, NPNT, OBI1, MRPL15, MRC2, CALCRL, YIPF1, RHBG, CPOX, ASAP2, FHIP2B, GPD2, TBX21, TOP2A, PSMD1, PPM1E, MAPK3, ZNF285, IRF7, ZNF598, ZC3H12C, RHOT1, TUT4, SRSF9, KARS1, COPS7A, CEP68, AFF2, PLAAT1, RBM44, TTC17, ATP9A, LAMTOR1, EBI3, DNAJB6, PTPRO, RAB32, INSR, ACYP1, RIMOC1, GNB5, TMEM14A, TPM3, RHOF, S100A14, EXOSC1, TECPR1, TNF, PCYOX1, MEP1B, OAZ2, RRAS2, IFI30, CST7, HES2, TEX15, DOC2A, POLA1, TSPAN33, IFNAR2, HPS1, ARRB2, MSMO1, PIMREG, UTP4, C22orf39, EPB42, USP46, RUNX3, SLC35B1, SATB1, RPL23, KLHL36, S100A3, MXD3, MARK3, RNF19A, NUSAP1, KCNA2, COXFA4L3, SLC25A53, UMPS, GLRX2, GLRX5, NOC3L, POLD2, TMPRSS2, H4C9, SPOUT1, ACSL5, IKBKE, POLDIP2, MAP4K1, OSBPL11, POLG2, ADM, RAD51AP1, SP100, GSS, CORO1A, TUBA1B, DOCK2, SYS1, CBX6, SCAMP3, ZNF276, SEL1L, CUTA, TRAK1, ZNF658, CDK16, IGF2BP2, SEC31A, NIPAL1, ST3GAL1, ANKRD28, HDGF, TMEM87B, MTMR14, DENND11, DDR1, ME3, DERA, HOMER1, MTHFSD, MS4A3, EXOSC10, PUM2, USP6NL, RPP38, SF3B4, S100A11, SRP19, IL7R, MYLK2, CARM1, ALDH1L1, ADD3, POU3F4, PBK, NSUN6, TMBIM1, MFSD2A, CFH, FAH, RAD23A, DDIT3, TUBB2B, EIF4G1, RB1, POLG, VPS8, SCO2, EIF3F, CLCC1, HIP1R, ZMAT3, ATP2B4, CST8, GLO1, PDLIM2, ARHGEF10, CXCR3, CARHSP1, GLCE, DPP7, HNRNPD, IFNGR1, DENND2B, LDLRAD3, AGO2, XDH, DIPK1A, AKIRIN1, KIF21B, ELL, CHD7, PSMB2, PLEK, CD274, CDC23, SMAD4, RALGDS, SMTN, TAGAP, MIS18A, DCTN5, DDA1, RANBP10, SOX18, ZBTB33, TPD52, USP24, GINS4, SMN1, VASH1, TINF2, SNX29, ATP10D, SLC4A7, UNC79, STX3, RASAL3, PARD6G, B3GNT5, MTMR6, ENPP3, PTPN1, TDRP, COL5A1, WASF1, UBXN8, RCN2, TOB1, CORO2B, FUS, PROS1, GAPDH, CEP57L1, ATP5IF1, ALDH2, TCF19, PTPRK, CCT3, CRB3, PILRB, DYNC2I1, KCNK13, ATP2B1, COPG2, CD2, PRKCD, SLC3A2, BLTP3A, BAG1, TAPBPL, OGFOD3, VPS37A, HDAC3, SEMA6A, MYO10, CACNG1, ACP6, H4C3, CLDN11, CALML4, TPCN1, SYNGR2, SLAMF7, N4BP1, YPEL5, MYRIP, GOLGA7B, SEPHS2, C15orf40, ITGAL, GCSH, NFKBIZ, KLHDC2, MRPS33, NFIX, CHCHD6, SLC30A4, JAK1, SLC6A5, SAMD12, USP4, CREBBP, SEZ6, CD226, SLC34A2, NSMCE1, AP1S2, HMOX2, FRAT2, EIF4A1, CHCHD1, GPC1, LTA, GRPEL1, VPS37C, ITGB5, INO80C, LGALS1, GADD45B, EFHC1, TACC2, SH3BGRL, TMEM220, NSDHL, DUS1L, FMO4, OSBPL9, LNPEP, GALM, GPR132, DHFR, ALDH3B1, UPK1B, ZNF652, AOPEP, ADSS1, SHOC2, CDKN1A, DKK2, MADD, C6orf89, KIF23, CCND3, USF2, JAGN1, RNF26, CUZD1, UBXN4, MARVELD2, CD7, S100P, COL27A1, KLHL15, TEX9, ZNHIT6, PPP1R16A, STARD7, MTCH2, DDX3X, RABAC1, HSP90AB1, MATN3, ATG14, RDH13, ACVR1C, FNDC3A, GLMP, CPVL, DDX28, CDCA8, FAM229B, GARRE1, H3C4, SH3GL3, CYP17A1, GNPTAB, VTI1A, TNFSF12, CSTB, OCM2, PDCD7, SCML2, NHP2, ICAM2, METTL1, CDH9, CD300LB, ERO1B, KLHL21, KLC3, SCAMP1, ENPP1, WFS1, PARP3, IPO11, GRINA, SUGP2, CAPNS2, IFNGR2, APAF1, LRPAP1, UPK3A, GNG11, KAZALD1, NDUFB7, SPAG7, GLUL, MAP3K4, NR5A2, STAT5B, ZFR, CCL21, STX1A, POGLUT3, NFAM1, KRT9, UNC119B, ZSCAN26, CCNA2, RAPGEF6, MBOAT1, CTSB, CDC20, SELPLG, SDCBP2, QSOX2, TAP1, RMND5A, THOC5, ECH1, OR2F2, DTX4

Column: cir-22-0040_supplementary_tables_s1-s7_suppst1-7.xlsx-Supplementary_Table_S3-Unnamed_139
Caption: Click here for additional data file
Genes (497): TUBA4A, PTGER2, CYTH4, SYPL1, ADPRHL1, PSEN2, PHF5A, HECTD1, MAPK8, LITAF, CD7, SPCS1, TRIM21, ZNF432, TTC27, DLG3, KRT31, SHC3, PTPN13, ATG13, G6PD, OMG, EMC2, PLK4, ARHGAP35, USHBP1, TDRD3, ZEB2, BLOC1S1, HAPLN4, MERTK, ZNRF1, RAPGEF4, ADORA1, MYPOP, ERN1, ZNF746, MYO9A, RAC1, PAF1, ADCK1, ADK, TAOK1, ALB, ADGRG5, SVIL, THRSP, HDAC1, CEP55, GRIA1, CYP26B1, PSMD12, AKIP1, NSA2, ABHD14A, PPIF, RARA, THOC7, PTPN22, HPF1, STAMBPL1, HDAC6, IRF1, S100A8, ACY3, PIAS3, LMNB1, MAF, CTBP2, UROS, MFNG, ACTA1, TP53, LCN2, ARL4A, PKIB, PRDM5, ITM2B, COPS2, NID1, APOC3, ALAD, PGD, NKX3-2, GPR50, TP53I13, ETV6, RPL41, ARHGAP39, KCTD12, SLC6A19, TLE6, MAGEB3, UBXN6, ASPSCR1, ATP1A2, CUTC, RBM5, RAC2, THUMPD1, KIF4A, SELENOH, RPUSD1, DPYSL2, INHBA, NUDT2, LRRC15, CTAG2, IARS1, SIDT2, LONRF3, DHRS4, TES, PSMC1, LHX6, PDE2A, ZCWPW2, CLK4, ACTN1, RASSF5, CCDC83, CDCA5, YPEL2, MEF2C, C1orf216, TNKS2, LRP6, LILRB4, SURF4, CLCC1, SREBF2, KBTBD8, MTMR1, GABRR2, C16orf90, SLC22A23, NMT2, KCTD3, MTREX, MAN1C1, FUT8, AOAH, WAS, S100A6, OGFRL1, SEPHS2, CYB5R3, TAP1, ODC1, CNDP2, RUFY1, DUSP2, SSBP2, CENPN, CACNA1S, UBE2W, CFP, WDR5B, FCGR2A, RNF150, MTMR4, PEBP1, IRAK2, BZW2, VAV1, HLX, ITGAD, PKM, IFRD2, LEMD2, HLCS, BLOC1S5, UBE2I, ITPKA, PWP1, CARHSP1, TAF6, RALGDS, PDCD5, SLC25A6, TNIK, KPNA3, PTCHD4, KLF7, ATP2A1, HRG, SDCBP2, PRM3, GCAT, SASS6, HSD3B7, CPNE7, ARID4A, EMP1, WEE1, GAREM2, PHF7, TAF8, PGAP3, NAA40, DUSP5, NECAP2, ZW10, NME4, ZEB1, IFT70A, HMGA2, AGO4, SGK3, SLC6A8, HEATR3, PRMT5, DCTN3, CD79B, APLP2, RGS11, SUCO, PAX7, CRNKL1, MED21, ZXDC, PTPRF, CHID1, INSRR, MIPEP, AP3S1, PRF1, OR7C1, CABIN1, BCL6, PSMC4, DBI, TOM1, CNR2, TMEM235, USP2, KDM7A, MCM6, ADRB2, HCFC1R1, SYNE4, CSNK2B, MXD4, RWDD3, NDST2, HAUS4, URB1, TIGD5, UBAP1, RPL30, UQCRC1, NLRP3, DGKD, TGM2, PRDM1, SNX13, CDC20, ATP5IF1, CIAO3, ATF6, C11orf52, CIAO1, TAF2, HSPA4L, PRG3, LUZP1, CDC16, MICAL2, IHH, MAPKBP1, ATF3, ACVR1, PDLIM4, ARV1, ATP5F1A, LSM7, RFNG, GART, ZGLP1, N4BP1, PLTP, ZZZ3, EMID1, RFXANK, MORF4L2, GSTO1, FYN, DEGS1, PLEKHA7, ITGB3, ETV5, SORCS2, GSTK1, AGBL1, SETD7, NCOA7, SLC44A1, NCAPD2, FASTKD3, RPP14, DBP, CREG1, CTSD, CEP57L1, COQ7, ESRRA, NUP50, STON1, TXNL4A, F11R, JAK2, OCEL1, CCL5, CXCL9, SPATS2L, IL7R, VPS25, HCK, FURIN, FOXP1, MDN1, GCG, SMIM11, TMPRSS13, DCUN1D4, APP, LSM2, GATA4, IRF4, AQP10, ZPR1, B3GNT2, RPS2, F12, PPP2R5E, ARHGAP5, TIPE1, SNX10, ENPP1, TMEM263, GPR78, DHFR, SESN1, RNF130, APOBEC2, TNC, ALG6, DDX52, LAG3, ARMC7, MTF2, AGAP3, GEM, SLC31A2, ATP2A3, IGFLR1, CDC7, ZIK1, ANKRD63, RTCA, ECHDC3, NUCB1, MRPL27, HACD3, CNGA1, REX1BD, IL4R, PPM1G, KIF11, EGR3, DLX1, ANTKMT, ZNF148, WFIKKN1, ENPP6, PPP1R14B, PRP4K, STMN1, MAN1A2, INTU, RWDD2B, GLO1, CKAP2L, DHX8, GPR160, NABP1, RAP1GDS1, CCR2, OSBPL9, SLC38A9, RAP2A, BCL2A1, DAAM1, MTARC1, GTF2A1, HABP2, CCR3, NLRC5, DPY19L1, ZMPSTE24, TRIOBP, G3BP1, ORC2, EYA1, VSTM2B, AURKB, TMBIM1, TRIP4, NTAQ1, EHD1, HMGB2, SRRT, RARG, XRCC5, MYLIP, ALOX15, HNRNPA1, TIMP3, CPN1, SDF4, BICRAL, CCDC91, NHP2, TGFBR2, MYH2, THUMPD2, FASLG, ASPM, KDM5A, KPNA5, APBA3, EFNA3, MUC16, PSAT1, SETD1B, PPARA, MARCKS, IFI30, TOB1, GALNT6, ACSBG1, DNMT3B, COQ8A, CLDN8, ABCA6, CCL20, MEFV, TARP, SENP7, TK1, ATP6AP2, FCGR2C, GNE, CDH12, SH2D2A, NMRAL1, GPR137B, UBQLN4, VKORC1, AAAS, SPHK1, SH3BP1, VPS37B, RGS19, EIF2AK1, ZFAND2A, ZCCHC7, ATP6V0C, TUFT1, DPAGT1, TNFAIP6, SFMBT2, E2F5, ASB2, NDST1, DSC1, AREL1, CHFR, CSTF1, STAT5A, STARD3NL, SLC7A3, AFDN, RAB40B, CORO1A, MED16, PDE1B, FEN1, VSIG10, NFU1, SMARCC1, DNTT, SEC23A, BCL9L, TMEM97, USP38, VPS54

Column: cir-22-0040_supplementary_tables_s1-s7_suppst1-7.xlsx-Supplementary_Table_S3-Unnamed_140
Caption: Click here for additional data file
Genes (484): GPR26, NOP56, MTMR11, PTTG1, CFLAR, SIX1, OSBPL1A, PAK4, EML3, IGFBP6, GZMH, PGM3, LPL, MCC, LOX, HLA-DQA1, CCDC17, GPLD1, MRPS10, PIP4P1, TGDS, SCARB2, SRPK1, TTLL5, IFT54, MDN1, USP34, AGRN, SERHL2, TNNI2, DSCAM, DIP2C, VANGL2, RBM38, PMM1, RERG, POLD1, SLC39A10, SIGMAR1, ATP10D, OSBPL3, CAPN7, KCTD15, QTRT1, ALDH9A1, CD109, AMIGO2, TTLL2, GAST, MDM4, DHPS, IGLL1, NDUFA7, RFC2, ALG9, ST8SIA2, LTF, AARSD1, FCRLA, IFT57, AFG2B, CETN3, DNAJB2, CEP57L1, ITPR1, RNF114, WDR53, SETD1A, ERRFI1, IL7, SNAP23, HLA-B, ZHX2, NEDD8, UBA2, C1QBP, SLC1A4, KDM6A, ZFP36L2, AMDHD2, CSE1L, CLPTM1, PRKD3, PADI4, ID3, BTC, EPHA5, NME1, SALL4, PRSS12, ZNF639, PCNX1, MRPL30, RPL36A, SPRED2, ZNF687, MCM7, POC5, ASNSD1, NTF4, SNCA, RGS20, ANTXR2, ANXA6, RRS1, GRB2, HDAC1, IFT81, CMTM7, AVPI1, TSACC, WT1, IL2RA, TRA2B, NYX, POLR1B, ATP13A1, SLC1A6, SLC12A6, EHBP1, TRIT1, ZG16, MYO6, OSR1, FPR2, MTRES1, BRK1, AFTPH, CCPG1, H1-2, UGT8, CHCHD1, FBXO3, ZBTB44, PLAAT3, UBTD2, NUP160, FKBP7, UPF1, LYPLAL1, DNAJC2, ACVR1, POR, PROS1, FBXO44, DDX27, UPF2, NME2, PLCL2, GPX3, CCDC9, CUL5, ZNF266, HSD17B7, TPD52, KATNA1, DLGAP4, KLRK1, EHBP1L1, RTP3, TPST1, RHOQ, HMGCS1, IFT122, DOCK8, ZNF493, G3BP2, ERI3, CNRIP1, EXOC7, TOR1AIP2, DR1, RNF181, RIOK1, FOSB, LPCAT1, RBM25, CTDSPL, ANXA4, TBX22, RNF208, LARP1, STIMATE, PRG2, ARID4A, FYN, CSRNP2, RUNX1, PYCARD, BLVRA, ARSB, AAMDC, CYP2A13, JPT1, S1PR1, GPC5, TEX2, RNF10, CHL1, PRRC1, CRB3, RPGR, BCLAF3, CRTAM, LAIR2, CCIN, CHADL, HMGN3, MRPS26, RNF144A, SUPT3H, CHSY1, HNRNPK, PDCD2, HNRNPAB, SLC25A27, TMEM134, ZC3H11A, PLAUR, HAL, PHF12, GZF1, PFKFB3, AP1B1, CCDC18, ZDHHC2, ELOVL6, ERC1, EED, KIF15, CFP, HDC, CYTH1, PSME3IP1, SCN8A, BEGAIN, LDLR, PHYH, PCOLCE2, TSNARE1, TMEM65, CEP70, IL36R, ADGRG3, TAGAP, COA6, RNF14, UGDH, PRADC1, TLE1, PLCG2, RIPK2, NQO2, ACY1, CCR5, RPL22, SH3KBP1, RORA, CTSF, SLC12A9, GLIPR1, MED7, IMP4, PLTP, CDCA5, PLEKHO2, CLINT1, SIN3A, IL18R1, MX2, UGGT1, ALG10, PRKCQ, VPS52, SIK1, TUT1, IFIT1B, PPM1B, GAR1, IL32, YJU2, ARPP19, RUFY1, RAB29, ALOX15B, SNRNP40, SCAMP5, NMNAT1, GYG1, RALY, SLC25A39, HOPX, HYOU1, SAA1, PDZK1IP1, SYCE2, RNASEH2B, CATSPER1, CLTA, MRPL21, RNASE6, PDIA4, LEMD3, FHIP1B, FGD2, SCD, DLG3, R3HCC1, CXCL8, ANG, GREM2, CYP3A43, PTGFRN, POLE2, GAS2, POLR2L, CTSV, PTER, NAA25, CDH8, FCMR, FRMD6, OTUD7B, CYRIA, IGF2BP3, MRPS7, SOD2, FGD4, SCGB3A1, HK2, CD38, SNAI3, ST6GALNAC3, B2M, TRAF3, MIA2, DAP, PRDM4, CGA, ZNF692, FGF13, LGALS3, LIMCH1, LRP5, ACSM1, MAF, SH3BGRL2, JARID2, EDRF1, DGLUCY, MFGE8, APEX1, TMED5, NKG7, CHD3, FAM8A1, PLEKHO1, IFI6, H2AJ, NMT2, CMC1, SMYD1, TNFRSF12A, RASL11A, MYL6, CLPX, ABHD5, SLC71A2, RPS6KA6, NINJ2, IL7R, CD33, CSTF2T, PANK3, MIEN1, TRAPPC1, SH3YL1, HS2ST1, KCTD20, RNF2, KIAA1614, MAP4K5, H1-5, IREB2, NUDCD2, ANXA5, CDC73, ZCCHC10, RCN3, NFKBIL1, SYNJ2, SHMT1, BLK, ATG12, ATP11B, MYO1E, TNRC18, PSMA3, CD247, PSMA5, MTFR1L, ETFBKMT, MYOZ3, TMEM131, ENAM, GPX8, NAGA, FUCA2, ANKRD6, GMEB2, S100A2, RPS2, PGAP6, CEP19, LRRIQ4, PCMTD1, HAUS5, CXADR, HDAC6, SOX14, RRM1, PRKCB, BCL11A, RPS27, UGP2, CHEK1, HNRNPLL, CRISPLD1, PARD6G, LBR, GPR32, ZC3H12A, CBLN2, HBEGF, RAD54L2, ARPC5, EMB, SAA2, CRIP1, DNER, P2RX1, AKR1B1, GABBR1, MRPL3, ENO2, MAGIX, TLE2, PRKAB2, CARD16, IRF8, CDC20, TMEM123, CCDC125, IL15RA, FBXO28, IPO11, BLM, PWWP2B, HSDL1, AK4, ZFTA, PAG1, ERCC2, PCBD2, ALYREF, HDAC3, HSD17B4, NDUFS5, GARIN5A, PDRG1, DCAF4, DMAC1, DAAM1, DGKA, PLAC8, RPP40, PRR5L, RILPL2, SSH2, WLS, ACP5, HLA-DOA, RFTN2, ARHGEF39

Column: cir-22-0040_supplementary_tables_s1-s7_suppst1-7.xlsx-Supplementary_Table_S3-Unnamed_141
Caption: Click here for additional data file
Genes (486): GTF2E2, COMMD6, CNTRL, MAP1LC3A, PDCD4, VPS9D1, PARP9, DCTN5, RNF5, LRRC23, BEX1, ADISSP, CACNA1D, CSGALNACT1, GSTO1, FASTKD2, BLTP3A, PRC1, CTSV, MCM5, MUC4, HDAC7, CDH1, TOLLIP, PERP, CPE, MLEC, S100A9, TNFRSF10C, MPP1, E2F1, ERAL1, NFIL3, SH3RF1, KCNK4, MAP3K8, STAMBP, NUMA1, MYOM2, C5AR2, FNDC5, BRAP, RPL36A, NDUFAF1, MYCBP2, FANCL, OGG1, UBE2I, QTMAN, CXCR6, TRIO, EHD4, CXCL11, BSDC1, PRRT1, AURKA, MORN4, MEGF8, CYB5R1, ARMCX5, COX14, BET1, RUBCNL, RRAGD, NCOA7, RPL39, NKX2-5, PTGES, FOXP1, LMO3, SEMA4A, KRT8, CELF1, PRRC2B, TANC2, NCOA4, SESN1, COL8A1, MR1, ARHGEF3, PIM2, CIDEC, AR, YWHAZ, ZNF839, CAMK2B, DLGAP3, NID2, SUPT20H, SRM, ZRSR2, MAB21L2, RFLNB, MAPK13, PPIH, STARD3, SAYSD1, PRKAB2, PPP2R5E, SS18L1, PIR, KRTCAP2, IKBIP, TXNDC12, RBM38, APOD, PINK1, RMND5B, ZEB2, PABPC4, KIF9, NCOA2, METTL25B, MMAA, BMP2, PRAF2, PDIA6, SLC25A4, MAPK3, CANX, PGS1, MED11, JAGN1, HFE, DDX17, LUC7L2, KLHL36, RD3, AKTIP, EPHB1, FBXO28, ABI1, PRM1, PIK3R5, VPS37B, PTPN3, OSR2, RNF19A, NEK3, ADGRE1, NKRF, NFKBIA, MBTD1, PLEKHB2, PRXL2A, RAD51, NDC80, GIGYF2, SLA2, VCPIP1, NUDCD2, GLUD2, BHLHE40, CIT, EPCIP, BRINP3, PSMA4, GALNT3, MAD2L1, DNAJC11, NUDT1, CLEC7A, GANC, S1PR5, ENDOU, CHST12, MAK, HLA-E, LACRT, SLC15A2, CNPPD1, COX7A2L, FBXO17, CDC37L1, CCDC177, AZI2, RBM39, IL6, GBP2, PLEKHG3, RNASET2, MED12L, TNIP1, BACH1, TRMT6, IRF8, BCL2, ATXN1, WDR75, PIEZO1, NCF2, DDX39B, POLR2F, CPVL, CHAC2, PTPN9, PHIP, TP53INP2, ENDOV, GJA1, RPL31, PCGF5, OPALIN, RGS13, TTK, NDUFS6, CXXC1, POLI, POMP, RC3H2, FCGR2A, FBXO11, ATRN, MED27, ISG15, MBD3, C1orf21, STAB2, RDX, ATXN10, NCBP2, CALN1, MIA3, YEATS4, GNB2, NOL3, RPS19, KTN1, ELOVL4, KCNMA1, SLCO1B1, DNAAF5, ACBD3, JADE2, IL4R, TSC22D1, CALB2, PRKD3, CRAMP1, NLRP12, NGDN, CCDC97, NRAP, TRIM23, PRKX, DGAT1, MAB21L3, HTR2C, PTS, OLFML3, AP3M2, CKB, SH3BP5, WDR55, TNFRSF9, AIG1, RAD17, PLXND1, RASA1, EIF4E3, SDC4, YIF1B, CXCL2, CPEB4, TRIB1, ZNF277, SH3BP2, TENT5C, ULK4, IL4, STK24, MPEG1, DPP7, C14orf180, CD34, WLS, NAGLU, MLLT11, POU4F2, MLF2, TOR2A, IPCEF1, ASPDH, FRAT1, SMPD3, BATF2, DLGAP5, KIF23, ATCAY, THEM6, NDUFS4, RHOU, TOB1, ZMYND11, CDC6, AARS1, OLFM2, ITGAM, NFIX, RFX8, NDST1, GNS, TK2, GNB3, NDRG4, LIME1, PPARGC1B, CNN1, HMBS, FKRP, EIF2B3, PHF2, TICRR, ZNF467, CALU, SRXN1, NRBF2, GOSR2, DOCK5, EPSTI1, PADI2, LRRN3, ACAP1, COPS7A, MTTP, FAS, EEF2, ABHD17C, AP1S2, AKT1S1, FAM3C, SERF1A, PARPBP, ZNF782, HPSE2, PLEKHA1, PHC3, ARHGAP29, ZNF114, SLC39A14, CX3CR1, IFIT1B, COL1A2, TBC1D19, SLC16A8, CLIP2, PAWR, EVL, HNRNPM, NXF1, GUCA1A, LPGAT1, HOXA5, CUTA, NEDD4, LYZ, ZNHIT1, GPR27, UNK, UBL3, SKA1, ZFP1, FARSB, TSACC, ABL1, IMMT, ABI3, SANBR, AMD1, RAP1B, DLX2, FAM110A, NOVA1, ATIC, HDAC11, CFAP299, ACTG2, ANAPC7, ANP32E, THUMPD3, CCL5, WNK2, ZNF420, HNRNPC, CIRBP, STAU2, XPO6, ARPC1A, PLK4, ABHD8, BBS4, GDF11, FKBP11, NARS2, CEP55, CD1E, HLA-B, IL10, GPATCH2, RTCA, CDC73, ENPP3, MYADM, RIPOR2, SLC5A4, FYB1, SEL1L3, SS18L2, RPA2, ZBTB3, C8orf33, CCNC, POLR1B, PHF10, RHAG, GJD2, MTURN, NIPAL3, HVCN1, BICDL1, MTF2, SCML2, CD83, EIF2AK1, PPP1R13L, LYST, TLE2, HOXC4, BCL11B, LOXL1, HS2ST1, CRYAB, TMBIM1, PIANP, UBXN11, PISD, DPY19L4, PSMB6, LRR1, IRAK3, TRMT11, ZNF175, USP31, COQ3, SH3KBP1, DMD, STX7, HSH2D, NUP133, DBN1, PDE3B, NOC4L, TSHZ3, PYCR1, TRMT1L, TEX35, CKMT1B, PTPN22, PDK1, PLEKHS1, ZNF614, ZNF146, ARID5B, GFUS, RBM23, RPLP1, SMC1B, TRIM13, GNAI2, WNT10B, C1orf198, TOMM70, SLC10A4, GAMT, FGR, PTPRJ, LRRC47, PRIM1, RNF135, ZNF367, NOL12, ANK3, TMEM181, RPL37, NRIP3, SERINC1

Column: cir-22-0040_supplementary_tables_s1-s7_suppst1-7.xlsx-Supplementary_Table_S3-Unnamed_142
Caption: Click here for additional data file
Genes (490): CAPN7, IKZF3, ERN1, LZTFL1, CASK, SFRP2, BIN1, FSCN1, ELMOD2, ATP13A3, ELF5, AIF1, NLRP3, COX7B, SRPK1, PPP1R3D, SLC11A2, CDC37, NEDD4, HYCC2, EVI2B, PEF1, CHST2, SLC35G1, C9orf72, POLD1, FHIP2B, MNS1, ZNF597, GNAQ, MYO1E, SAMD9L, NCALD, MAP1S, LDHB, RPS6KA2, PEX13, MGMT, SEPHS2, EBI3, STMN3, IFITM10, RTN1, CREG1, LIG1, WAS, NDUFAF3, IL18RAP, SLC17A2, GCLM, RAP1GDS1, FARP2, APOBEC3D, TNXB, PPP1R36, PPT1, MGAT2, POSTN, TTPAL, NBEAL2, TMEM45A, ST8SIA6, DUSP22, STARD3, IGF2, KLHL14, DCDC2, SMCO4, BAG3, SHMT2, SOCS4, NUP85, PLCH1, RNPS1, ZFAND5, SPATA13, SPOP, MIA3, ARFIP2, IGF2R, HAGH, HCFC1, PTPN1, INSIG1, CCL4, CXCR5, SERPINI1, MXI1, PLIN2, RNPC3, GGH, STRN4, ZC3HC1, CLDN18, NEK11, LUC7L, CAPRIN2, SUPT3H, COQ8A, TRPT1, SLC6A7, CYTH3, SEMA6C, CPEB4, HTR5A, SCN1A, KRTAP4-1, BCAS1, CPM, PLK1, FANCB, CHD1, HMGXB3, ALS2, DDI2, TCF7, LRRC8D, CTSS, MYADM, PUS7L, SMG1, XCL1, TMEM187, TPST1, LUZP1, CHFR, H2BC12, TTLL1, IL5RA, SLC6A8, SC5D, SEC14L1, MAF, IRAK4, DEPDC1, PLCD1, KCNH2, CD86, TIA1, SEMA4B, KLF6, SLFN12L, CLK4, DCAF11, SBDS, NME4, SFXN1, EGR2, LY75, ITGA7, ZNF7, FAAP24, MYL7, JMY, RPL37A, APP, KLF14, CASP7, SRSF11, SURF1, STX2, COQ3, HTRA4, ATP5MC3, VAMP5, QDPR, MSANTD4, COXFA4L3, CDK4, H2BC5, KIF7, RNF167, EFCAB14, CHLSN, NHERF2, OR2W3, INPP5K, ADAM29, EMC9, FBXW4, RASA1, PMM2, NUDT7, S100A13, TUBD1, SNX15, ENOPH1, STING1, NSMCE4A, NIFK, PPP1R3F, PROM1, IL4R, GPC6, ASCL3, RHOC, ATG4C, MOB4, BAK1, DPF1, POLA1, NOTCH2, RUSF1, CD207, ADGRL2, RMC1, SLC15A2, RIOX2, MT1E, BMP15, C10orf88, RWDD2A, EZH2, MBD1, WEE1, USP47, CDH1, MCEMP1, SENP2, UCHL1, NEDD9, F11R, ICAM2, COX7B2, ABCF2, FBXL5, NCAPG, DOCK10, DERL2, DNAJC1, AP3D1, HEMGN, CARS1, HDAC7, CXCL3, SESN3, TYMP, MXD4, TUBGCP4, ASCL2, DDIAS, HERC3, TSC1, CX3CR1, LSM12, PTPRM, ETS2, PSAT1, MRPL35, FOXK1, ANKRD26, ASTN2, LAG3, NAPSA, TNFAIP2, CSNK1E, PHKA2, SDHB, SNED1, ERI2, GGT5, LGMN, COX20, TSPAN10, CYFIP1, LYSMD2, PREX2, RIPK3, LDLRAP1, ZNF281, CPD, TRIM10, NFATC3, TRIM59, ASS1, TRPM6, AOAH, ZNF821, ACSS2, TMEM106B, TNRC6C, FSTL5, MED29, DAPL1, HYAL3, DLAT, KIF1B, MECR, PRAG1, NFKBIA, SAAL1, ERRFI1, CYP1B1, BCL3, RPS7, MYL1, ZNF229, PLPP1, BRWD3, NDUFAF2, ITPR1, HACE1, SLC44A1, DDIT4, CCDC92, ACAD9, CASP4, KCNMA1, ARAP1, HDHD2, MRPL16, ACYP1, DYNLT3, CDC7, CYP2R1, RAB23, TOP1, TADA2A, MTF1, SCML4, AEBP1, MYL9, PSMG2, FAM78A, WFS1, PTPN22, IFT25, OGFOD3, FN1, KLC3, MRPS7, ADGRG3, CFAP221, IL21, TMEM207, FGF13, PBK, NES, GSTM3, TEX22, OXA1L, PUS3, ACO2, NOTCH1, SLC5A4, ZEB2, RFTN2, CASS4, TDRD7, SLC28A2, STAM2, ANXA2, VKORC1L1, TMEM260, NUP58, XPO1, COX8A, HLA-DMA, SLC16A3, TCN2, CIAO2A, CEMP1, FYB1, IFT122, ORC2, CD48, ZNF106, GTF2E2, OPRL1, USP6NL, CCDC90B, DOLK, PRF1, GRK4, LRP6, ZCCHC8, FOXP3, ZYG11B, RND3, POLDIP3, VSIG4, CBR3, CARD19, FBXW11, SRSF6, COMMD10, TBC1D17, NR1D1, BRIP1, TP73, ARPP19, PLCD3, ARMC1, NDUFB5, MTCH2, HINT2, CDK1, SDR42E1, RELL1, SOX5, IGF1R, ISOC1, VMP1, KIAA0232, CXCL10, NBAS, TUFT1, SSNA1, C1orf56, H2AC25, HEBP1, DOCK5, GIMAP1, MAP3K14, RGCC, ST6GALNAC1, CHST1, STX1B, CCL19, RMP64, NECAP2, NIPAL3, TSPY1, ST3GAL1, ARL4C, ZFP36L1, SUB1, GPN3, NDUFB6, PKNOX2, AIG1, CDC42EP4, ZNF267, HIF1A, SORD, DGAT1, GALK1, DPP4, YWHAQ, GPR37L1, PARP14, ABHD14A, VWA5A, SSPN, MAP3K8, RPAP3, PGM1, CRTC3, ZAP70, TARDBP, ZSCAN26, RUNX3, PCLAF, ENTPD2, ZNF878, COMMD3, FOS, PCYT2, PTGES2, H1-2, ORC6, RBM14, AXL, TXN, TKTL1, CELA2A, CDC14B, CD247, GK, ELP4, ALDH6A1, OCRL, SNRPB, PMP22, PAAF1, NUP54, DTL, PFKL, MAGED2, TPI1, MIF4GD, CYP2C18, CHD9, RNF5, PDS5B, ERGIC3, SV2A, KIF11, SLC66A3, SREBF1
